Paper: PMC2713800
Source: Rummagene, which extracts columns of genes from supplementary tables. Genes are given as human symbols even where the study used another organism, and not in the table's order.

Column: v1.xml-Table_VI-Unnamed_1
Genes (18): TSLP, EDN1, BFSP2, IFNA5, LIPG, GADD45B, IL6, IFNB1, DNAAF10, TNC, CCL17, DUSP1, IL1A, CSF3, SCN9A, PTGS2, TIMP1, IFNA6
